Paper: PMC1896166
Gene lists read by software from the paper's tables and supplementary files (Rummagene). Names were converted to human gene symbols, whatever the organism studied; row order is not kept.

Column: 1471-2164-8-126.nxml--Gene_Namea
Caption: expansion of their CAGpolyQ repeat tract is known to cause a neurodegenerative disorder (Table **1**)  Q-tract length variation in genes containing polyglutamine-encoding CAG-type trinucleotide repeats, sorted by Q-tractMINK1*CIZ1PAXIP1L*PRDM10MAML3a*TFEBCHERPPHLDA1CREBBPMAML3b*NCOA6*MED12*PRKCBP1ARID3BPCQAPaSATB1POU3F2FRMPD3TNSBRD4PHC1C9orf43TNRC4SOCS7ST6GALNAC5POLGTNRC6BMLL2*POU6F2CXorf6DCP1BVEZF1PCQAPbMAGI1BMP2KNFAT5*ZNF384MN1*EP400ASCL1ARID1BMAML2ATXN2SMARCA2NCOA3RAI1FOXP2*ATXN7NUMBLNCOR2MEF2AC14orf4KIAA2018DENND4BATXN1TBPCACNA1ATNRC6ARUNX2THAP11KCNN3HDeARATN1ATXN3TNRC15
Genes (53): AR, ARID1B, ARID3B, ASCL1, ATN1, ATXN1, ATXN2, ATXN3, ATXN7, BMP2K, BRD4, C9orf43, CACNA1A, CELF3, CHERP, CIZ1, CREBBP, DCP1B, DENND4B, EP400, FRMPD3, GIGYF2, IRF2BPL, KCNN3, MAGI1, MAML2, MAMLD1, MEF2A, NCOA3, NCOR2, NUMBL, PHC1, PHLDA1, POLG, POU3F2, POU6F2, PRDM10, RAI1, RUNX2, SATB1, SMARCA2, SOCS7, ST6GALNAC5, TBP, TFEB, THAP11, TNRC6A, TNRC6B, TNS1, USF3, VEZF1, ZMYND8, ZNF384

Column: 1471-2164-8-126-S9.xls-Sheet1-Additional_file_9_Conditions_for_PCR_amplification_of_CAGpolyQ_repeats_in_64_CAGpolyQ_repeats
Caption: Additional file **9**  Additional file 9Conditions for PCR amplification of CAGpolyQ repeats in 64 CAGpolyQ repeats. This table provides primer sequences, annealing temperatures and expected fragment sizes for screening these repeats  Click here for file
Genes (59): AR, ARID1B, ARID3B, ASCL1, ATN1, ATXN1, ATXN2, ATXN3, ATXN7, BMP2K, BRD4, C9orf43, CACNA1A, CELF3, CHERP, CIZ1, CREBBP, DCP1B, DENND4B, EP400, FOXP2, FRMPD3, IRF2BPL, KCNN3, MAGI1, MAML2, MAMLD1, MED12, MEF2A, MINK1, MN1, NCOA3, NCOA6, NCOR2, NFAT5, NUMBL, PAXIP1, PHC1, PHLDA1, POLG, POU3F2, POU6F2, PRDM10, RAI1, RUNX2, SATB1, SMARCA2, SOCS7, ST6GALNAC5, TBP, TFEB, THAP11, TNRC6A, TNRC6B, TNS1, USF3, VEZF1, ZMYND8, ZNF384
